Paper: PMC8476559
Source: Rummagene, which extracts columns of genes from supplementary tables. Genes are given as human symbols even where the study used another organism, and not in the table's order.

Column: 41598_2021_98531_MOESM1_ESM.docx-0-Gene
Caption: were empirically determined, and the final mrcPCR assay information is shown in Supplementary Tables **S1**  Supplementary Information
Genes (6): IL12B, TBX21, TNIP1, TNFAIP3, IGF1, TLR7

Column: 41598_2021_98531_MOESM1_ESM.docx-2-Primer_set
Caption: were empirically determined, and the final mrcPCR assay information is shown in Supplementary Tables **S1**  Supplementary Information
Genes (6): IL12B, TNFAIP3, TLR7, C4A, TNIP1, TBX21

Column: 41598_2021_98531_MOESM1_ESM.docx-2-Primer_ID
Caption: were empirically determined, and the final mrcPCR assay information is shown in Supplementary Tables **S1**  Supplementary Information
Genes (7): IL12B, TBX21, TNIP1, TNFAIP3, C4B, C4A, TLR7
